Paper: PMC11541570 (part 1 of 6)
Gene lists read by software from the paper's tables and supplementary files (Rummagene). Names were converted to human gene symbols, whatever the organism studied; row order is not kept.

Column: 12276_2024_1289_MOESM4_ESM.xlsx-MCF-7_mock-Unnamed_0
Genes (372): HMGN1 SLC38A6 MED23 ASF1A CPE FRS2 SP2 PXK DDX6 RPLP1 INTS8 POMT2 DCUN1D1 TMEM39B ADGRL3 MCUR1 PIGO ZNF552 RIC1 FOS CIB2 NCOA1 MED7 ECD YPEL1 MCOLN2 UBE3B ABL1 LRRC14 NCSTN TEFM C21orf58 ZNF101 NELL1 MYL6B RNASEH2C SH3PXD2A RCHY1 PBXIP1 ZRANB2 MED6 MEF2D GINS4 PC AGAP3 ZNF780A DET1 HMG20A SH3BGRL ENOPH1 RNF20 CRLF3 MED31 DYNC1LI2 IBA57 STAM EGFL7 PRDX4 ZNF618 HOMER1 RBM19 PHF23 CLPP PRSS16 PELI2 TMX3 FAM217B MATCAP2 MEAF6 LARP6 TMEM106B DIP2A ZNF395 EPB41L3 RIMKLB GNPNAT1 TXNL4A PCGF1 TSLIG3B YWHAB NRG4 TCIRG1 ST6GALNAC6 NIBAN2 UBXN7 GGCX CCDC12 RBM4B DIPK1A IL6R MAN2A1 DENND4A ASCC1 ZNF678 CCDC138 ORC4 JOSD1 DMWD CA11 GNAI2 PIN4 EOLA1 HEATR3 MORN4 NID2 PITPNM1 GNAI1 ANKMY2 RBCK1 TARS1 CAMLG MSX2 MPND SCAMP1 NARS1 TUBE1 GPHRA CASP3 NHERF2 AIDA DEPDC1 SLC36A4 ZNF260 MPV17 SYT15 PCMT1 CHLSN ZNF562 TEX261 PARVA CLMP ACTA2 B4GALT7 HEATR5A BIN3 ROBO1 TGFB1I1 PAFAH1B1 ABHD6 SYNCRIP BAX APP TMEM243 RNF141 TSLIG3A PHF12 RNF168 HMGN4 VPS37A ZNF652 EIF3L BOLA3 SEC16A OTX1 FAXDC2 RAP2A MUC1 YY1 SLC25A16 ITSN2 NXF1 HOMEZ ADM SLC35B4 SIRT5 CCNL2 TRIM44 ADCY7 LRRC69 SPCS3 QPCTL FOXA1 SAMD1 RFFL HES4 ACAP2 DLD ABHD2 C10orf88 OPA1 ANLN ZNF672 HSD17B11 GTF2IRD2 PROSER1 CAMK4 ZNF48 DSN1 PHF6 SPTY2D1 GON4L NBPF20 TECPR1 ZNF776 C3orf38 PDE10A PRELID3B INIP PILRB ARFGAP3 EMC8 RPS3 SLC25A24 CDK20 KLHL5 KCNMB4 DYNC1LI1 ACYP1 RPL3 LIMK2 FECH CYB5R1 SLC27A5 ADA ATG5 MICAL1 PRPF19 TROAP NDUFC1 RLIG1 ESYT2 C5orf24 ZMAT2 C8orf33 TTC33 RHNO1 FHIT GFPT1 DSC3 ADAP2 MRPL49 ARGLU1 UBXN11 PPP3CC NFIA SERGEF RPL23 TMEM87B GSK3B IFT27 STX7 TMEM101 PIK3R3 BAIAP2 RRAGB NAAA COG4 TNFRSF12A RBM18 JAZF1 ZFTRAF1 RRP15 PWP1 POP5 ATP5F1C TMEM33 PELI3 MUTYH ARFGEF2 SRSF7 MTMR6 VEGFA TRIB2 TOLLIP ANKRD27 TEX30 GAB2 UCK1 TMA16 SLC9A7 PTPMT1 WDR75 ATP6V1D FAM3A TBL1X HTATIP2 THOC1 BORCS8 PDP2 TSSK3 PRRG1 ESCO2 RGCC ZBTB24 BLTP3B ZNF721 PSTK STC2 RPS6 MATK VMA12 ELOVL7 SLC2A8 JADE3 CSNK2A2 ACOT9 PHPT1 AGAP1 MIMS1 NUP35 ZNF620 DEF8 STAT1 WDR4 FAM228B GIT1 SARNP NBPF9 SCN5A STX2 LCOR PTRHD1 DNAJB5 RAC3 GM2A ZNF512 YIPF2 NEMP1 TMEM167B CENPU HOXD10 STYXL1 LEMD3 PDK1 C8orf58 SRGAP2B THRA HAGH MNX1 ARPC1A ASB1 IFT56 HMGA1 DNAL1 PSENEN ITGB5 RCOR1 FKBP11 TRMT10C MSH6 WASHC5 ALG1L2 LSM7 PDK2 API5 ARMH3 XPC SRSF2 PPP2R5E ZSCAN2 SF3A1 E2F7 COQ7 FERRY3 VAMP4 SELENBP1 PRICKLE4 FBXW11 EDEM3 EVC ATP11B DNAJC10 ACAD11 WDR25 VPS33B TBC1D1 LGR4 HINT2 GDPD1 IL13RA1 C21orf91 AZIN2

Column: 12276_2024_1289_MOESM4_ESM.xlsx-MCF-7_torin-Unnamed_0
Genes (1332): ZNRF3 ARMC1 RAB3A KLF12 ERCC4 ZNF532 PHYH CHEK2 ATF5 SNRPA1 ZDHHC17 CMTM3 RFWD3 EOLA2 RPS27A RSBN1 EIF3D GK TM2D1 MRPS9 ABL2 PLAA NOL11 MRPS5 NPHP4 CHIC2 IL17RC TXNL4B GLRX5 RAB28 PHLDA3 ZNF248 ARHGAP21 LMAN2L TMEM63B ELOVL1 FERMT2 COMT ARFIP2 ARL17A NSRP1 NAE1 ERCC3 EIF2B1 NAA40 CLPTM1 UBE2Q1 REEP2 TOE1 FLII TXNDC16 CLTC METAP1D PAX3 EMP3 PHF20 ATP5MF-PTCD1 ELK1 MTHFD1L TUBA1C TRIM4 GIT2 RBM25 RXYLT1 ZNF236 SRP54 ZFAND6 CBY1 TYMS RAB3IL1 HCFC1R1 RAD54B RNFT1 UPF3A TDRP TUT1 FANCD2 MTMR2 NEIL2 RBM5 CASP6 HDHD2 PHKB CTH TCERG1 CNN2 PDCD2L BMPR2 TP53BP2 FNBP1 ARPC3 DNAL4 BCS1L TRMT1L RGS20 EME1 SLC25A22 RNF157 SLC3A2 ELMO2 IFT46 NUP50 ST6GAL1 CENATAC COX7B TIMM17A DDRGK1 CHAMP1 DUSP22 SLC75A1 POLR2C TRIM41 FKBP15 MARK1 APLP1 TSPAN15 DAPK1 MTARC1 TPM4 RUFY3 SLC25A17 NAAA LOC102724594 STK16 SMARCD1 SNAPIN GET4 SLU7 GTSE1 AMMECR1 ZNF212 FKBP4 MAPK6 PARVB UBXN1 EGLN2 ASPM FKRP WDR45B RPAIN CCT6A TRMT61B USP39 ITGAE KAT2A RNF19A HSD17B7 NCAPG PON2 NTHL1 RMI2 HTN3 IGHMBP2 CRELD1 TMEM147 GINM1 TSPAN17 PRIMPOL ADGRL2 METTL9 SAFB2 RAD51C KIAA1143 PREB FAU TRIM5 CUL5 STN1 FAXC HDGF SLC35B1 ACAT1 TMEM222 TOP2A TNNT1 C18orf21 KAT8 U2AF1 CHTOP ZNF302 BCORL1 PAK4 PNP USP14 RPL26L1 CARD19 DSE PHF10 PI4KB RSRC1 PEMT GMPPA THEM4 DPH1 RNF8 CDC42BPA RBM14 SDR39U1 COX7C U2AF1L4 NUP107 GPR108 B3GALNT2 ZNF655 SIPA1L1 PPWD1 SCAI TAF6 LDLRAD4 CXADR SLC20A2 ECHDC1 FDPS ZNF641 SVIL CD160 SUPT5H PRKCE OXSM OSBPL9 LGALS3BP TRA2A EIPR1 GYPC ALS2 PSME4 ACTN1 WDR20 D2HGDH LRP11 LIMA1 XPNPEP1 GNPTG XBP1 MID1 CFAP36 CLCN3 DNAJC17 XRCC5 RNASET2 GOSR2 CDC20 ZGPAT SF1 NIPA1 CSTF3 IDE SMPD2 CAPN7 ASH2L PTS THADA STRADA RSPRY1 MKNK2 RFNG ITPA RALY PPP2R5B TLCD5 EXOSC10 CENPO DLX1 DDX10 COMMD2 PDSS2 STK11IP FAHD2B ZMYND8 RPL35A WTAP RRM2B AGPAT2 BCAP29 ACVR2A UQCC1 PMM2 CDIPT SLC33A2 TMEM108 RABGEF1 DPCD DENND4B PIERCE1 MTA2 FAM89B ATE1 HDHD5 IKBKB ZNF579 NUDT14 SENP1 ZFYVE27 SATB2 USP2 RCAN1 RPUSD2 SFXN3 COG1 MYO6 DPP7 KLHL42 PRKDC RIOK1 DNAJB2 MYBBP1A CETN3 RNF185 ST3GAL2 ZNF574 PIGG HERC4 DECR1 JPT1 CD320 CDK13 INTS13 IRF2 HDDC3 USP24 NDUFAF5 ANKRD54 ASCC2 ZNF71 FOXRED1 MERTK MRPS7 PES1 POR AUP1 QTRT1 ZNF346 TANK TEAD2 LIN52 EPOR SLC22A5 COX10 NDNF NLRX1 ZMIZ2 MGAT4B PLPPR2 EXOC1 PARP2 MRPL39 ARID3B YTHDF2 PRR5-ARHGAP8 INTS4 DEGS1 SLC38A2 HLTF MYBL1 WRAP73 VPS26A RNF146 TLK2 XPOT RBSN NOP58 AUNIP ZDHHC5 MCCC1 CTC1 ARL14EP USP32 PPP4R3B UBE3D TRMU MTRFR POMT1 HIVEP2 GALNT7 SUPT4H1 TRAFD1 NECTIN2 NT5C3A FPGS ELP4 RPP40 LARS2 TMEM183A PTPN12 SLC25A12 HSD17B6 DPH2 PRMT7 FBXO31 ANKRD10 BECN1 CCND2 ZNF680 IFT57 FAM53C HDAC8 IQGAP2 PSMD3 TTC38 MAN1B1 POLR2I RIPOR1 EEF1A1 TEN1 UBN1 USB1 RAPGEF6 AAAS ZDHHC13 NADK IMMP2L DLX5 SNRPD2 PSPH TRAK1 LUC7L2 ZNF326 CHST11 ARRB1 TTLL5 ZNF12 SURF4 ANKZF1 AAGAB KCTD5 MGAT1 FAM161A KPTN ANKRD13B C2orf42 ARHGAP22 CDR2 NSUN2 TRMT1 APOL2 MICU1 SLC66A2 TTC39C LARP4 MIB2 NUBP2 IMPDH1 ZNF277 ATR ARL6IP4 ARHGDIG UNKL DUSP5 DDX55 HMGCS1 MREG LPCAT4 PNKP ABCB9 SARS2 INTS10 COPS7A DAG1 NSD1 NCAPD2 SLC25A23 RAB18 ROCK2 COA5 ESYT1 FDFT1 DUSP12 DYNC2I1 MFN1 DKC1 IRAK4 VAT1 TMEM254 BCAT2 ATG4A POC1B DPF2 COA4 ATP6V1C1 DCP1A LIAS COQ2 NUSAP1 RPS19 ATP6V0B WWC1 NOP56 BUB1 SLC1A3 SUDS3 CUEDC2 ODR4 ARHGEF17 ZNF410 CRYZL1 ZC3H14 NENF NUP214 HOOK2 EIF2AK1 STMN3 MADD PARPBP KIF22 PLEKHA2 INTS7 BLTP2 RPL36 CTSC TRIP6 NBPF3 SCARA3 POLG2 CD302 CEP63 ECT2 ECPAS FKBP2 CCDC86 YAF2 CAMKV CANT1 GNL2 BAG4 NLE1 CHCHD6 AKIRIN2 GDAP1 SNRNP70 SLC16A14 ZC3HC1 BBS2 POLR1F BCL2L2-PABPN1 MIS18BP1 INTS2 FAT1 ANKRD17 U2AF2 SH3BP4 CFAP44 UVRAG SHPRH AP1S1 ZC3HAV1 FGFR4 ZNF821 FER HERC3 UBXN8 PHYHD1 PLPP1 PTPN11 KIAA0753 BOD1L1 PGAP6 SIRT6 KLC4 SMARCA2 EPB41L2 COL6A1 RIPK1 RFC3 ZNF462 GDPGP1 FASTKD1 SPIN3 POLR2B CEP295 NDUFAF7 C5orf22 FBXL5 IPO4 FLYWCH2 COQ9 LPCAT2 CLEC16A TNFRSF1A PPP5C STAG1 IDH3B BTN3A2 GSN HROB NSMCE4A FASTKD4 ZNF283 SPOP MAP2K3 SCPEP1 ZNF74 ZNF609 ZNF146 SAR1A CLCC1 TPCN1 PXDN DYNC1H1 DDX46 SNUPN MYO1B MRPL27 PSME3IP1 CNTLN TOM1L1 HEMK1 MTMR3 SMO MSL3 JADE1 HAPSTR1 WDR83 SELENOP RNF167 SDHB SEC31A WIPI2 DCBLD1 ARMCX6 PALS1 PLPP5 STK10 CCM2 AUH MBNL1 IARS1 RBBP8 UCKL1 PPM1K MAGED2 NAB1 XPO1 PFKFB4 LDLRAP1 ERP29 EIF5B MIER1 FCGRT RFK INTS12 TAOK2 CDC25C MAPKAPK5 DNAAF5 ITGA5 SORD HSD17B4 PPP1R3E N4BP2L2 ID2 DNAJB14 GINS2 TSKU GIGYF2 ATF3 ZFX SPECC1L ROBO3 SPTLC2 COG7 SUCLG1 YKT6 GSTO2 UTP15 DTNBP1 TRAPPC11 NACA TMX3 SCML1 GPATCH4 PDE8A TWSG1 RIDA PTPN2 SPTBN1 STK24 ZIC2 WDR74 MRPL18 ZC3H7A PTTG1IP LDHC CNTROB C8orf76 ARIH2 AMPD2 HINT1 FBRS PTH1R GLYR1 FLYWCH1 B4GALNT1 FANCM ITGA7 CZIB TYW3 KDM5A DCAF6 GNL3 GFOD2 KDM6B CD2AP PTTG1 NMU SPSB3 NVL CNTNAP3 TRAF5 NKTR PSTPIP2 GOSR1 OGT CDKN3 RIC8A PRKAR1B MPP1 ZIC3 FRA10AC1 NRBP1 QRSL1 RTF2 IPO11 ZDHHC16 DNAJB12 SFT2D1 SP3 PYM1 FAM135A DDX1 NASP MKS1 NUP160 PCMTD1 OPHN1 R3HDM4 EIF2B3 SHOC2 UBXN2B AP3S1 OTUD6B PACC1 KIF3C SLC35G2 ATP6V0E1 MRE11 TPT1 REST SLC25A44 SPDL1 PWWP2A RPL13 UBE3A AMBRA1 CEP41 CAV2 PICK1 DNAJC12 TRIM24 MAP2K7 RBBP6 HNRNPUL1 CERT1 RALGAPB USP15 PIGQ DDX23 LEO1 PUS7 SC5D STAU2 BCCIP CA2 YIF1A SPATS2L IFT52 EBAG9 TMEM126B CDC40 RNF214 ZNF136 CHUK TIMM17B LAYN NUMB TTC23 CCDC34 PPHLN1 CENPI ERVK3-1 MAP3K4 AMN1 KLHDC8B MPDZ SLC9D1 DNM1L NDUFV1 TBCB ZNF710 TMEM70 RCE1 DRC8 TPRA1 TP53INP2 C11orf71 SNX27 RBM7 PISD DHRS13 HELZ ZFPM2 TRABD ACSS2 PAXX ZMYM4 RAB6B ILKAP INO80 EIF4G3 TCEA2 EXO1 ZNF77 ZNF76 MRPS22 VPS18 SLC16A1 MRPS35 DBNL METTL17 PHC3 CARS2 KIF23 SMC5 UQCC5 SOS1 ARHGEF12 RNF13 STEAP1 PRKCZ DUS2 COMMD7 DUT JMJD8 ITPRID2 EDA DLGAP4 RC3H1 EVL CALM1 SENP3 AAK1 KDM2A FBXW5 ALDH6A1 SCFD1 CCS SDHAF4 TTC3 RPRD1A PRKD1 DTYMK CEP85 DRC9 PIP4K2A PLEC MON1A FCHSD2 SESN3 TJP2 CYBA MRPL42 TRIM13 TRAF3 YME1L1 TTYH3 TMCC1 TSLIG3C PACS1 BAZ1A USP11 HOOK1 CD37 USP34 CYBC1 VPS11 DHX30 TMED1 BAZ1B SMUG1 PPP4R2 SAC3D1 KMT5B SNX17 NFX1 VAV2 PRKACA SLC25A19 CWC15 NUP85 PPP1CA AKAP8 FAHD2A RTKN SH3BGR MRRF BRCC3 RBM6 AFG1L MT2A CDC23 ANKRD18A ESCO1 RABL2A HOXA3 ATP5MJ MSTO1 TMEM168 AGGF1 GPHRB RGS2 PUS1 VPS9D1 TMEM184B ASAH1 SUOX SPHK1 PIMREG TRAPPC13 REV3L ACIN1 DEMA1 RPLP0 PEAK1 RHBDD2 USP9X RASL11B MNAT1 GULP1 MAP6D1 ERI1 CTSA PTPN9 TSC1 SLC15A4 VANGL1 RCBTB1 VGLL4 SYNGR2 ZFP1 PNPLA6 WDR33 RETREG3 CDKAL1 ITCH GNPTAB RANBP2 SMURF2 MED18 ARL10 ARPC4 RTKN2 BCL9 KCTD6 CDCA2 POLM SSH3 RHBDL3 EDC3 POLB DENND6A PDS5A DMTF1 ZNF585B PNPLA2 XXYLT1 ABCF3 FNBP4 SRPX TIMM9 ZC3H15 SNAPC2 TRO EMC7 MTG1 TAF4B RSBN1L SCAMP4 XPA FBXO28 MAGI3 CLTB SLC6A6 RAMP2 OIP5 CASP9 ADCK1 CKAP2 ERGIC1 SUPT6H PTK2 NR2F1 SAFB MON2 IKBKG DDX50 FGFR2 TOR1AIP2 AGPS EOGT FAM133B SHF FAM81A BET1 DOCK6 POLR3F CYP27B1 SEMA4C CHCHD5 AFF4 CSDE1 SRSF5 RWDD4 GCN1 MTRES1 ARMC8 MAU2 EWSR1 GTF2IRD1 ANTXR1 PCM1 RINT1 MRPL52 CMC1 ZNF362 THOC6 C2CD5 YEATS4 RABEP2 SH3BP2 PTPRJ ABHD3 C1R PBLD ING2 ZNRF2 LHPP PCBD2 TCF12 PDE9A TMEM179B SFSWAP ENGASE ABCB7 SBF2 BCL7B USF2 LRRC61 TNPO2 ORMDL3 POLR2H TAF8 GABARAPL1 LRP1 KLHL22 NDC80 KLK8 NR4A1 TTC14 HOXC6 ANKRD28 DCAKD BRIX1 LIN7B PPM1B SHCBP1 CIRSR FMNL2 DEK POFUT2 CEP15 NUDC CIAPIN1 EDRF1 SHKBP1 RBP1 PSRC1 SLC25A14 ARHGEF25 PXYLP1 BMP2K POLR3E XYLB SYBU TPM2 NAPA EXOC6 SLC39A10 IGF2BP2 PSMA3 CDK9 CCDC47 CCDC50 MTA1 IFRD2 YJU2B FBXL12 MRPL4 UBXN4 VPS39 EXOSC8 COMMD1 PTCH1 ARHGAP26 USE1 JOSD2 TMEM214 TSACC KLF15 ORC6 C3orf52 JKAMP CCDC69 SRI SEC11C HARS2 TOP2B GTF2I GTF3C2 GADD45B ACLY P3H4 ATP6V1E1 PHB1 ATAD2B GPHN RPE PARG SFPQ NR1H3 CD101 G2E3 C17orf58 ZFHX4 NIF3L1 RBMS1 RPGR ATMIN GTF2H2C_2 MTX1 GOLM2 CCNC ZNF704 AURKB TBX3 NT5C3B SEC24C DGKA GLS TRIM6 C9orf78 DGCR8 CYP2R1 DHX57 CSNK1G3 PLSCR1 MTERF3 SIRAL2 STRIP1 GNA11 EEF1B2 ADAT2 MTIF3 CAV1 ABCC5 SLC12A9 HTT CNRIP1 ZFAND2B WDR6 CNNM3 RBM45 TM2D2 PEX14 NR1H2 PACRGL TKFC MANF TTC17 ALDOC RPA1 TNRC6B CENPV SEH1L CHN1 GLDC MYG1 RNPS1 SIRT3 LSG1 PTCD2 HIP1 SAT1 INPP5B SLC44A2 WWC2 ADCY3 TBCE NUDT1 UBE3C GNAZ EPB41 KANSL3 PRICKLE3 ZBTB17 LEPROT USP3 PRPF38B RARS1 RPGRIP1L ZNHIT1 PEX13 UBE2T CTBP1 CKB ABCE1 LCOR POU2F1 SCYL2 PDCL3 DPY19L2 APIP CDC34 DIS3L DIDO1 AP1G1 ATG16L2 SLC25A28 TVP23B PLRG1 GGA1 MTHFS SLC50A1 ASNS DNPEP TARBP1 PYROXD1 SKIL VPS4A NHEJ1 KDM7A CPPED1 TRAF2 GAN RND3 DAZAP1 SCLT1 SNAP47 BCAS3 WARS2 PIP4K2C VEGFB CC2D1A PAWR ERLIN2 COX19 IMMT MYO1C HAUS8 TUBGCP4 TNFAIP8 FKBP3 C14orf93 PPEF2 ATAD3A MOCOS LYPLA2 BMAL2 KDM4B TARS2 ZFYVE21 SIMC1 HIKESHI NECAP1 KNTC1 ATG101 VPS26B ALKBH3 CAT SDF2 GDPD5 WDR11 HSPA14 ARID1A CREB3L4 SLC7A8 CCND3 CCT3 NBPF11 POLE2 TM2D3 AP3B1 NFATC3 SLC25A48 CHD2 GOLGA4 UHRF2 OSBP2 PRPF3 EXOSC7 PRKCA TMUB2 PDZRN3 RWDD1 CDK14 BCKDHB STARD3 ACTN4 ANXA11 BIVM GATA2 LUC7L RUMY1 NUP62 MRPS28 PHF14 NOVA1 C5orf63 ZNF239 CFL2 CYTH1 KRI1 ABHD17B SYPL2

Column: 12276_2024_1289_MOESM4_ESM.xlsx-MB361_mock-Unnamed_0
Genes (451): ACTR6 BTBD3 C4orf33 PARVB CDK19 MXI1 P3H4 HSCB ZFAND3 GDAP1 CYP2R1 BMP2K OTUD4 TRIR SLC25A32 VWA8 ACYP2 ACTA2 LEMD3 RIPK2 KIF20A YIPF6 NHEJ1 ERN1 PEX5 TSACC MRAS NUDT6 COMMD7 ZNF133 TARS3 CCDC93 GCSH MTERF2 CHLSN POLRMT TMEM129 POLR1F AGAP3 SPRYD3 SPECC1L ERFE FAXDC2 DNAL1 LAYN RAD51D TRAPPC8 IVD ZNF362 HDHD5 AMZ2 CHCHD5 KLHL5 LRRC34 BRF2 GNPAT CAMSAP3 COMTD1 SUCO RTN4 MYO1D SNX21 FGFR2 ZDHHC4 BORCS8 NPAS2 DUSP12 FAHD2B ENGASE SLC25A19 ABHD17A MED31 CYB561A3 INPP5D PCGF1 TBC1D16 SLC35A2 PALLD ZNF385A NACC1 NUP35 RPS6 RRP15 GARIN5A MYO10 LGR4 HBP1 MMP2 CEP128 SLC38A6 C5orf63 PARP8 SKP2 PYCR2 RAD23A PPP1R26 UBE3B STAU2 XKR8 ZNF16 SRSF12 TTLL1 RAPGEFL1 ATPAF2 MAP2K4 TINF2 CGRRF1 GNA11 DNAJC12 PRKCZ TOM1L1 CASP3 ADCY7 UBE2J2 LIAS PCDH9 PLXNB2 TRMT1L SLC47A1 ARHGDIG RAD54L ZNF532 FAM228B ATF7 MRPL32 MSRB2 LSM12 TOMM22 FBXW11 PLOD3 EOLA1 SCMH1 MNX1 MTFMT UCHL5 RGCC NAAA DIP2C CEP78 C8orf76 C8orf82 AK5 CEP41 NSMCE1 MTM1 AFG2B PPP1R35 QRICH1 CFLAR TBC1D17 CREB3 GGA3 SC5D OSCP1 SLC25A39 CRNKL1 PTCD1 SLC36A1 ZNF287 PLEKHG4 APH1A USP8 B4GALT3 PARPBP ARMCX5 PNPLA3 RBM7 MAPKBP1 RAD9A MTNAP1 MED12 LGALS1 ZXDC CCNQ CLK1 NDUFC1 RPUSD3 FRS2 TRIOBP MAPDA JMJD8 KIF15 STXBP4 RPUSD4 ADNP2 ATP6V1C1 SLC38A12 WWC1 COMMD3-BMI1 SYNJ2BP-COX16 CMAS ATXN7L3 INTS9 SNX2 ZSCAN23 NR1H2 COX20 CPD DYRK2 CCSAP CTSL BTD ORMDL3 ZNF37A ATP1A3 PRIM2 SCARB2 TSPAN15 TCEA2 ARHGAP19 TMF1 GATA3 TPD52L2 TRAPPC6A PACRGL GZF1 MCOLN1 MUS81 TRIM65 MMACHC UBE2D1 PTAR1 PLEKHB1 TEN1 PLEKHA1 PYM1 OPHN1 PACC1 ADAP2 RUFY2 DRAP1 DNAJC21 SERPINH1 SLU7 DCAKD SYDE1 NEFL ORAI1 RENBP CABLES2 COMT HIVEP2 SURF2 RHPN2 PSMC5 ARRB1 GCFC2 TEX30 KHDC1 TMEM59L POLR3G XRCC4 METTL2A AFAP1L1 PAWR SCFD1 CYP39A1 BRSK1 CNP ZNF248 ATP13A2 KIAA0753 STK11 GRWD1 LIMK2 CPSF3 FNDC3A RNF135 FBXL17 DPP3 MAP3K5 AUNIP KCTD18 EPAS1 CATSPERT SNX12 WDR27 ZNF761 RALGAPA1 VPS16 TM2D2 SLC27A5 TIGAR NMNAT1 DHRS12 PELI1 TXNRD2 NSMCE2 IQSEC1 PEDS1 REEP1 ZDHHC12 PILRB WDR83 PLEKHH1 ERCC5 SLX1A PINX1 PARVA CENPF MIF4GD ADGRL2 TBL1X C2CD5 PPP2R2C GPHN ZNF277 SLC25A20 PGBD5 RABL3 GATB RFX1 FRRS1 TLN2 ZHX1 INPP1 ACD BTG1 DDIT3 CEP192 ZNF776 DLGAP4 DHX38 ZC3H7A LRP4 MED13L ZDHHC14 TMEM179B BRPF3 NSG1 SPTLC2 SYP NR2C2AP ZNF343 SDHB ATG5 KMT2E ANKMY1 MCCC1 EIF2B3 SCN5A SAMTOR DCAF5 NME7 NIPBL MTMR12 MYO1C AADAT RAPGEF1 MMD TRAPPC11 NXF1 PPP4R2 CCS ERMP1 ATF1 MALT1 HAUS5 CADM4 TIPIN MICAL2 SGO1 MOB3A SLC2A8 DHX37 HES4 JMJD7 MRPL2 REEP4 FGF13 LMF2 RGS12 ANGEL1 LCOR MORN4 NR2F1 DEDD DPYSL4 TENM4 PRKAR1A YIPF1 PTBP3 LIFR GPC3 THAP1 HEATR6 YIPF3 GATD3 LTAP1 CLPB FEZ1 ZBTB49 C1orf53 PAK4 WWC2 TRIM5 KIF17 TP53I13 KAT5 ALG12 STN1 PLEKHA2 WDR44 SPATA24 CNOT11 TNNI3 SMARCAL1 SMARCD1 EMC7 ENKD1 SCAP C1orf50 IFITM2 ACVR1 BTBD6 FADS2 ZNF48 CDK11B CNRIP1 RNASEH1 CDPF1 ABTB1 DHX57 DGKZ ZER1 ANTKMT CAMKV CEP120 ZNF260 TMC6 DHRS2 SFMBT1 ANO5 SPACA9 PLAC1 CYP4V2 PRKD1 YIPF4 FAM219A LTB4R TVP23B APLP1 NCOA3 GPR155 MANSC1 PAPSS2 SORL1 NR3C2 IFT38 CDKN1B ANXA11

Column: 12276_2024_1289_MOESM4_ESM.xlsx-MB361_torin-Unnamed_0
Genes (748): SURF4 DEPDC7 CYBRD1 THADA NDUFS1 KLHL24 UBE2B PPM1B GCLC ZFHX3 CEPT1 USP15 PGM3 ELMOD2 IMPDH1 PDPK1 PDE8A SELENOT DEPDC5 PIKFYVE UBE2E2 LIPT1 PRKRIP1 MYBBP1A PUS7L DNAJC2 DHRS4L2 ZNF211 NAALAD2 OGT RABGEF1 TLCD5 IGFLR1 CCDC25 TRIM24 COQ9 CDKN3 FOXRED1 MED20 FAM171B ZNF692 NUP85 ITGAE DDX47 ELAC2 BAX CELSR3 GLYR1 STX12 NT5C3A MIMS1 CEP97 CCDC69 ANKMY2 GCH1 PUS3 SRPX COG5 LUC7L ANKRD13C NRG4 CDK13 DYNC2LI1 LACTB PTPN2 TEAD4 TSLIG3B DTWD1 TMEM87B CPNE1 CRLS1 SEPTIN6 COL1A1 ZNF337 RTKN2 RNF32 PPP4R1 OSBPL9 MBNL1 MID1 PPM1F FAM156B UGP2 RAB24 RAB11FIP5 C19orf44 MAP6D1 ZFAND6 GPR160 BRCA1 MED12L SLC25A29 TTC28 PIERCE1 ATP2B4 LCA5L CIP2A SUCLG1 TBC1D9 WIPI1 MRRF IMMP2L PAXBP1 NBPF11 INO80 WASHC5 UIMC1 NRP2 SRSF5 TRIM4 SMARCC2 PTTG1 GON4L STRN4 POP1 IKBKB SNX25 KDM4B RABEP1 SLC25A17 SRGAP2 CDC27 ATXN2 PPP2R5B BMPR2 ZMYM1 UBXN4 PDP2 PET100 FKBP9 GPATCH11 KCNMB4 TRMT13 GNAI1 ATG16L2 ZBTB3 RETREG1 SLC1A5 BKGD ASF1A TADA3 IL13RA1 FAR1 EED SPINT2 TAOK1 ZNF354A TNFRSF12A SLC7A11 CA11 GINS1 CHMP4A SMURF2 DDX50 SUPT3H BTBD10 PLEKHA8 DLST ZNF669 CALD1 ZBTB21 GATA4 HDHD2 OCEL1 VPS26C MGAT1 ZFTA ABRAXAS1 HAGH MIB1 EMSY RNF150 TRNT1 SLC66A2 UFSP2 PNPT1 ELAVL2 CLCC1 CHAMP1 PIP4K2C WWTR1 NIBAN2 WWP2 TRAF7 CBX5 BAG4 FBXO28 GEMIN4 GNPNAT1 CCNE1 NDUFAF5 PEA15 E2F7 SLC52A2 NDUFAF7 FAM149B1 LPGAT1 SLC25A30 INTS6L WDR75 SACM1L PRKD2 CTSC SHBG GOSR2 RGPD8 SSRP1 PSMA2 LCORL MARK2 PRPSAP2 TUBD1 GNB2 SAP130 KLHDC10 CHN1 UBE2Q2 ASXL2 OSBPL8 ACOT2 ASS1 TUT1 MTFR1L POT1 NUDCD1 RPUSD1 TCERG1 TMEM121 MED11 PKIB KLHL18 IMPA1 DYRK1B RAI1 ENY2 SPHK1 SEC24A HSPA14 PIGU CHST10 NUDT8 GPATCH1 ZNF317 CKMT1A PTPN13 MICU1 ACAT1 SLBP DRC3 RIOK2 SLC22A5 CRIP2 SUV39H2 PUS1 ERCC6 PIP4P1 BRWD3 MARK1 TMBIM1 USP37 SPINK2 NDUFS4 SPCS3 PDHX SNX11 TRMT11 CDKN2AIP TCF12 ITGA6 MYO5A EFEMP1 SEMA4F POLR3E HDAC1 NUF2 SP2 NFXL1 TIPRL RPS6KB1 CCDC106 GNAQ MAN2A1 IFT46 TBC1D24 SLC71A2 MAN1A2 RCOR1 YAF2 PAG1 MTSS2 USP38 AHNAK DCTN2 CHD2 INTS15 TECR PMS1 ZNF394 STAG1 FOXJ3 ZNF780B TULP3 SELENOI TOP6BL PIP4K2A POLR2A MCEE KRI1 ANKRD27 FAM161A IGF2R RBM12 NSD1 RCOR3 HERC4 AIDA TXNDC11 TEX261 SLC30A6 ANLN SIRT5 NT5C2 UBE3C FCHO2 RASGEF1B ZNF620 ADCK1 ACSL3 HDAC11 GTF2A2 RBMX2 DIS3L LUC7L2 AFF4 NDUFAF1 WBP11 L2HGDH ANKRD13A LMBRD2 SERP1 RAB5A ZNF425 NRBP1 SLC25A16 VPS50 TLCD1 TDRD7 GOLGA4 SEC22A ABHD12B FADS1 IAH1 CCNT1 NUP214 FANCB ZNF773 ERC1 RAB6B GLB1L2 BLTP3B VPS26A SCAMP1 DDB1 FBXO38 EPG5 MTIF3 ITSN2 YTHDF2 DCUN1D4 ARK2N HAUS1 COMMD1 NUDT7 CD37 DAAM1 NRP1 INPP5J ABI2 CDC25C ATG16L1 MBIP VAMP3 KANTR LRP5 ETNK1 INPP4A SCYL2 NFIC FSD1 SUN2 XPNPEP3 HSD17B4 PPP1R9B TTC8 NXPE3 ZDHHC13 LUM CNNM3 ATE1 BLTP2 DNAJC11 LCAT LSR DDX19B CLIP1 STK36 PFKFB3 DYM GULP1 EFCAB7 RBM25 SERTAD4 BTN3A2 ZNF148 NUP43 DENND2B MTFP1 FOCAD ZNF461 KPTN HMBS DENND4C LRP12 FKTN FLCN PACS1 MAP4K1 LRP8 TRAK1 TJAP1 TRDMT1 PELI3 TXNL4B TMEM39A NR2C2 SUOX VEGFA RNPC3 CNST ALKBH4 ATXN1L IMPACT SS18 CNNM4 CRISPLD1 ZNF680 LPIN1 PCBP4 CCDC107 BUB1B TRAPPC1 ZNF879 SLC25A48 UST TIMM17A MED13 TMEM248 FLYWCH1 RNFT1 ATR PMEPA1 ZNF574 XRN1 DENND3 CHIC2 MRTFB PLIN3 RETREG3 METTL18 RAB3GAP2 SGO2 MRPS2 RGS14 PPP1CB RAB14 API5 RFC5 RBM6 EBF3 RNF217 AP1G1 MAU2 SRPRB LRP1 CDK14 GORAB SAMD1 PRKCI SLK EXOC6 PRICKLE3 GABPB2 PAXIP1 CPNE3 ERGIC1 ZDHHC5 TARS2 GAPVD1 ARL6 PKN2 NPIPB3 IL6ST TSLIG3A PPA1 IQGAP1 ENOPH1 PLPPR2 LEPROT SPATA6 VPS45 PPP1R16A ETFDH PALM2AKAP2 AGPAT5 CDC14A SWAP70 ANKRD49 ADSS1 F11R CANX UBR1 ANKFY1 BACE1 COQ8A KLK8 FPGT VPS37A AUH HACL1 ZNF175 GNB4 SLC15A4 HOMER1 LHX6 VMA22 SARM1 HMGCS1 WNT5A MED9 ZNF615 P2RX4 MKKS NCBP1 ARG2 AK1 PPP1R21 RNF146 IFNAR1 KCNK1 MKRN1 NIPA1 PSMC6 NRDC JPH1 PC RNF114 SNX24 ATAD3B AMN1 ASB13 JDP2 PSME4 DAPK1 ARHGEF12 PPP2CA AP4S1 NEO1 POFUT3 SMYD4 PLK4 RAD54B PSMB10 FBXL5 STK40 GTF2H2C_2 ZNF106 GNB3 NME6 ATL1 DPY19L1 SLC66A3 CARMIL2 MYO5C TTLL7 LRTOMT C3orf52 TSEN15 SNRNP25 CEP15 ERCC8 USH1C HMGXB3 FAM20B STAT1 RERE PHF20L1 SLC1A3 CEP57L1 ZNF410 VAMP4 STRADA HPS3 USP32 APOC1 PYGB BOP1 ACOX3 BIRC2 MAP7D1 KLF6 TRA2A ARHGAP12 FOXA1 EIF2AK3 THOP1 PSTPIP2 ZNF292 ACTR3B TNFRSF1A RSRC1 MYO1D DMAP1 ARHGAP11B CTDSPL2 CAMSAP1 SHTN1 ZNF300 KIF1A POFUT2 CBFB DDX46 NCOA2 CPTP CTNNA1 TNPO2 TASP1 KPNA2 PLS1 NAIF1 ZNF530 STC2 NUP62CL SPIN1 BRF1 RHOF NAA30 MTDH PBK FBXO8 LRSAM1 ZC3HC1 MTBP ZNF552 CSK HOMER3 NOC3L GTF2E1 GYS1 DUSP11 GK TNNT1 HMCES CTDSPL CGN CSNK1G3 ST3GAL5 KLHL42 DNAJC17 ZNF512 MORC2 PON2 DEMA1 SCAF1 MOB1A PDP1 MAPKAP1 DEPDC1B ZW10 TAF1B AGO2 ALDH3A2 DOCK11 SLC3A2 UBFD1 CIAPIN1 MCU GTF2F1 DNAAF10 FZD6 SLC20A2 NEFM BAG5 TPST1 SH3BGRL LAGE3 EYA3 PSMD6 SYNE2 FRMD6 PLCL2 GFM2 NUDT9 TSNAX UBE2F NDOR1 FER PLP2 RNF214 ZMYM2 OTULINL AP3M2 TTF1 ZEB1 HSD17B11 PRSS16 PTPN21 WDR48 GCAT POU2F1 GPSM2 POLD4 AP3B1 CCDC122 RMND5A BBS9 PCMTD1 KLF11 ANXA1 WASHC4 BBS4 PTPRU AP5M1 UQCC5 TLK1 NUDT1 PIBF1 AMOTL1 OGFR NFIA CCDC9 CEP85 G2E3 PPP6R1 ADGRE5 SLC25A24 DESI1 PIDD1 EPS15L1

Column: 12276_2024_1289_MOESM4_ESM.xlsx-BT549_mock-Unnamed_0
Genes (865): WARS2 APH1B MTF1 GTF3C3 UBLCP1 SEC16A MDP1 REV1 CCDC47 HSPBAP1 DDX47 EPN2 TBC1D15 SLC35B2 AGAP5 DNAJC24 TEP1 ARMCX2 MAML1 DEPDC1 CHRAC1 CHTF8 ETV5 THG1L REST CDC40 CCDC61 BMPR1A TRUB1 MPDZ GLMP CCT7 ARVCF TRIM11 CRAT ANKRD37 PSMC3IP NUDT16 ANXA7 JKAMP MED12 ANKRD42 NCOR1 RBBP8 MRPL49 MLH1 PBX3 GNPNAT1 PBXIP1 DYNLT3 ZNF418 WDR4 LDLR WDTC1 ADTRP KDM3A PIP4P2 ARHGAP12 B4GALNT1 BET1 FHL1 CLMP EXOC4 DPP8 RNFT2 DPH3 ELP5 GPALPP1 PHF6 EPOR FBXO43 HACD2 SLC41A3 IFTAP TDRP C6orf52 CUL2 ALDH7A1 IL31RA RIMOC1 EDEM3 GCSH PRIM1 ELP2 P3H2 ATG5 FADS1 ACTMAP HMGA1 NSMF HPS1 CSRP2 PIGQ MIS18BP1 PLPP2 ZFPL1 CBX5 SNRK HS2ST1 C1orf216 CASKIN2 E2F2 DCUN1D1 UCK1 GSK3B CC2D2A IKBKE AP1M2 DZIP3 PGPEP1 LMF2 MBLAC2 ATM SDSL RGPD5 COPS4 PARD6G LIF MAF1 RAB3IP ODAD3 RSPO2 SHOX2 PDK2 DGAT2 CYP20A1 ECH1 D2HGDH ARHGEF7 SF3A1 COX18 ABCB8 MKRN1 IGF1R TMCO4 AGPAT5 ACYP1 RBM12B KRABD3 NEK4 SRGAP2B EPAS1 KLHL20 LCMT1 CENPU PCMT1 PEPD ARL5A CCPG1 NDUFC1 IFT56 DRC2 TUBA4A SMAGP TRIM47 TBC1D2 DIPK2A HESX1 PFDN1 SPRYD7 ATPSCKMT AFDN KAT8 RERE XRCC4 DMAC2L CAMK4 HEATR3 FGFR1OP2 ABHD3 TRMT10C TMEM107 DENND4C FBXO4 CDK11B OSGIN2 TPCN2 CCDC106 PABIR3 BRD3OS TANK WDHD1 NAPB ZNF691 ZNF397 TMEM192 POMT2 DCUN1D5 COX11 ARID3B ZNF726 PSTK LIPT1 DCUN1D4 HELQ ZC3H11A SIM2 MORN4 PCED1A SIKE1 ASB1 ENGASE UNKL SRSF2 FOXK1 PTRHD1 WHRN QTRT2 ZC3H4 MTMR4 TMCO6 FKBP9 HMBS PRELID3B STX7 VGLL4 TTPA ADIPOR1 ZSWIM9 SYNJ2BP-COX16 BORCS8 GRWD1 PSKH1 CCDC82 DEF8 CPQ CD82 ATXN2 DYM AKAP13 CCT4 NUDT22 CASP8 CLYBL INPP4A PCBP3 CEP57 CEBPZ ASAP3 AAAS SH3BP4 CPT1C DAB2IP ABCC3 SPTY2D1 ZC2HC1A PIGX NPTN TSEN15 TMEM167B GCFC2 ERV3-1 LHFPL2 MADD MINDY1 ZNF791 GLS IGF2BP3 RBMXL1 COPS6 GPHN SPPL2A HSD17B11 KDM2B SUFU CNOT6 CROT EIF2B4 LRFN4 IFT88 CABLES2 TAF9B SPEN GSTM4 ZNF343 MFN2 C2orf81 SNX5 ZNF513 AASDHPPT ATXN7 RAPGEF1 LARP4 LRRC28 CCNE2 ADIRF FAM24B PRICKLE2 PPP1R12A PSIP1 HOXC6 ATP2B1 EBPL C8orf33 VPS26C CNOT9 LRRC8D PRKAA1 CCDC32 USP48 NUDT7 PDK3 RAI1 STRA6 ADD3 HERPUD2 IPO13 FAM228B ATG4C CAMLG ODF2 PACRGL CUL5 CD68 SLC33A1 ANLN INO80 POM121 RAB24 IMMP1L PLPP4 ADCK5 NEK9 CCNF CMTM7 MKKS CPSF6 COPS3 CHCHD6 C5orf24 LTBP2 INPP5A PTPMT1 SLC22A23 SLC22A5 ATP5F1D TRAIP CLCN2 LEPROT EYA3 AHI1 VEGFA EOLA1 DCP1A NFS1 MISFA CHMP4A TIMM29 PIERCE1 USP22 QRICH1 YIPF5 BORCS5 SLC11A2 COG3 EPS8L1 UBE3B MYD88 GLB1 MAGED4B CMTM3 CDKN2B PDS5B CDC42SE1 RCOR1 RFT1 UBE2D4 TAF1B EMC2 GFM1 STARD4 CAMK2G CDC25C NHERF2 DNAJB14 SENP1 PRKCA TUSC2 GSTA4 IFT43 CFAP119 LTAP1 PTPN11 MAN2A1 SCYL1 KAT6A KDELR3 PBX4 BST2 ECHDC3 LDLRAP1 ZNF362 SKP2 PC HENMT1 VRK3 MND1 P3H4 HEATR5A KIZ SEMA3C ARHGAP35 BECN1 MCAT ANKRD16 ZSCAN29 SLC25A35 WWP1 ZNF671 NCAPD2 AZIN2 SLC2A10 NRG1 RDH10 MTO1 YIPF2 PTPN2 TLE2 ACSL3 COMMD7 HSBP1L1 FYTTD1 KCNQ5 TMUB1 UBR5 RCBTB1 TBX1 WDR48 ST6GALNAC4 THAP7 GOLGA7 ABL1 VPS33B ADA ICAM5 MAPK9 ULK1 NAA25 PIM2 CLP1 ETNK1 CDK19 TNFAIP8 ABCA3 TARS3 TANGO2 RAD51AP1 CHST10 DMD PRDM15 PITPNM1 DGKZ NXF1 ALDH16A1 ZNF561 LZTR1 NIPAL3 TCAF1 PITPNM3 WDR13 WARS1 EIF6 SYNPO PCGF5 TMEM68 ZSCAN21 HNRNPLL CSNK2A2 SERAC1 NBL1 SLC38A6 GTF2IRD2B EIF3K KMT5A MRPL17 BAALC ST6GALNAC5 FLYWCH2 SETD1A SELENOK GTF2IRD2 PID1 PCGF3 AFG3L2 TRIM32 RPA1 PDP2 INF2 C8orf76 SSH2 PDE4B RBM33 RAB11FIP5 TNFAIP2 CES2 ZNF212 PMM1 TERF2 DPM2 PANK1 COMTD1 TIA1 MATCAP2 GTF3C1 UVRAG SPOP NEU3 ABCD3 WDR3 NSUN5 XKR8 PTPRH DMAP1 SLC2A8 LSM7 PEA15 AVL9 TMEM94 ECPAS ARHGEF11 FBLIM1 NAGPA GLYR1 KLHL2 NR2C2AP MNAT1 SWAP70 ITGB3 RPL3 CACNB3 HDAC3 ENKD1 UTP11 RFC2 POLR2D ANKS6 SLMAP ZFP41 MRPL48 LSM6 USP54 PFKFB3 CCDC25 RBM45 TMTC4 RUBCN CLCN6 USP12 USP38 PWP1 MTFMT SPRED2 CA11 PUS3 ZNF236 MRE11 RRM1 RBBP7 DET1 INSR ZNF766 ZCCHC10 VPS18 SYCP2L PAX8 CENPM HIBCH ALG13 PPP1R13B MED29 RABGGTB ZSCAN2 TMEM59 TLCD4 GSN LYPLAL1 POLDIP3 CEMIP2 MACROD1 LRPPRC WBP11 PCBP4 RBM12 CERT1 CYB5R5 NMU CD55 S1PR1 TGM2 VPS11 DDAH1 MNT TRIOBP FAM47E-STBD1 PPFIBP1 LSG1 KMT2A GSTM3 RMI1 CYTH3 PRKD2 GPN2 IREB2 RPUSD2 DBR1 BCKDHB ATG101 WDR19 GPATCH11 PNPLA8 MRPS11 ZNF93 ECI2 ZNF101 TRIM2 NUB1 FLVCR1 SLC43A1 ZNF589 GAREM2 TPGS2 DTWD1 LANCL1 PDPK1 SLC35G1 TMEM201 PKD2 TECPR2 FARP2 TMED4 E2F7 RAB3GAP2 GANAB ZNF639 CCDC12 UCK2 SEMA3F FAM111B TMEM41B EP300 SPPL3 NAA30 LARP6 PPP3CC FOXJ2 AGBL5 GPR161 MUC1 ANKRA2 GIT1 ARHGAP1 SPIN2B GFRA1 LEMD3 VPS8 HDHD2 PPP4R2 MROH1 ELMO2 EZH1 FAHD2B DESI2 SCFD2 RMND5A AFG2A NUP160 PLXNB1 TRAPPC2 SCFD1 ACSL1 FBXO11 ZNF514 UBE4B DNPEP RPE HBP1 OSCP1 RAC1 PCSK7 HOMER2 PGAP3 PHTF1 MTDH LZTFL1 CTSK BAG4 GABPB1 LIAS QPCTL UBE2H PLEKHF1 DMC1 SLC9D1 MYO10 HSD11B1L DYNC1LI1 TRPC1 EXOC2 AKTIP COL4A2 SNX21 CPD TSPAN17 ATF7IP PCTP UQCRQ CCSER2 TMLHE ING3 ZCCHC17 ZNF433 ERI2 GATC KIF13A C9orf78 COMMD1 DCLRE1C IFT54 GDE1 ZNF785 INTS13 CMAS LATS1 BOLA3 MPV17 USP33 AKIRIN2 PPP1R8 MARK2 ZNF276 ZC3H15 RPP38 POLA2 RFX5 TIMM8B WDR27 UBE2Q2 DNAJC21 IPO7 DRG2 KIAA1755 INTS12 WDR43 TGFB1I1 TTC39C VCF1 RHOBTB2 IMPACT ZNF567 PPFIA1 EIF4E UEVLD TNS3 GNAQ EIF3L SH3RF1 HOOK3 ABCB10 EIPR1 TNFAIP3 NUDT18 ZCCHC2 LGALS3BP ARFGAP3 LYRM7 ZNF84 PIGV ASNSD1 AMT HDAC7 CD274 PANK3 CCDC122 WDR18 GRK6 FSD1 SEMA4F FAM217B DLG3 RPA2 ZNF598 TSLIG3A CEP15 SLC35D2 HMGXB4 USP30 TMEM116 STN1 RNF135 MIDEAS MAK16 RB1CC1 C18orf54 MRPL28 ZNG1A DFFA MKNK1 RAB8B BMP1 HES4 SNX24 PIGN NECAP2 SLC4A11 SLC25A32 MYG1 PLD2 RAD54L ZNF75A RNF103 SLC26A11 DENND5A MTMR1 FAM133B WNK1 CDAN1 CLIP2 SENP2 ZNF841 POLR1F SLC16A2 SLC38A2 RPL26L1 PPID RAD51C ZNF776 BLOC1S2 KLHDC9 LPGAT1 RAP2C HDDC3 CTPS2 RNF214 PIAS1 MAPKAPK5 PEX1 FZD6 TBL1XR1 LRIG3 PCIF1 DHX35 AOPEP ALDH4A1 CYB5R1 AXIN1 CLDN11 MTA3 C11orf24 OSBPL1A ATF2 ACTR10 TMEM39A GRB2 PVR RIPK2 RAB10 ZNF496 NADK2 DCAF16 BCL2L11 TMEM185A ZMYND11 NPRL2 SETDB1 PTGFR
